Source: Rummagene, which extracts columns of genes from supplementary tables. Genes are given as human symbols even where the study used another organism, and not in the table's order.

Genes (11): ARNT, FLT1, HIF1A, KDR, LPL, PDGFD, PIK3C2B, PLAT, VEGFA, VEGFC, VNN1
Column: 1753-6561-5-S9-S17.nxml--Gene
Caption: than 0.05 across the 200 replicates. After the true disease model was reviewed in GAW**1**  p-values and ranks of disease genes among all genes using the first simulated data set and their power estimates across 200 simulationsFLT1VEGFAPIK3C2BKDRHIF1AARNTVEGFCVNN3PDGFDPLATLPLVNN1

Paper: PMC3287851
